Paper: PMC12023981
Gene lists read by software from the paper's tables and supplementary files (Rummagene). Names were converted to human gene symbols, whatever the organism studied; row order is not kept.

Column: animals-15-01096.nxml-Table_2-Gene
Genes (26): AGPS, ALKAL1, ARID1B, CASZ1, CDKL5, CUL3, DDX17, DEPDC5, DGAT2, DIAPH2, DMD, IFT70A, KDELR3, LOXL1, MTF1, MTMR7, NAV2, PDE11A, PHF14, PLEKHM2, RAG2, SLC9A9, ST18, TRPC1, TSC1, WDFY1
